Paper: PMC9174990
Source: Rummagene, which extracts columns of genes from supplementary tables. Genes are given as human symbols even where the study used another organism, and not in the table's order.

Column: Table_8.XLSX-Supplementary_Table_S8A-Unnamed_0
Caption: PDIA3, show a significant relationship, according to STRING analysis of the differentially regulated proteins (**Supplementary Tables S8A,B;**)  Click here for additional data file
Genes (32): CFL1 S100A11 NCCRP1 PGD CALML5 APOBEC3A GALM GLRX PREP SERPINF2 GLUL S100A13 HBB NQO2 SH3BGRL IMPA1 MTPN CTSL S100P PDIA3 GSN NAMPT PLIN3 EIF5AL1 TXNRD1 TXNDC17 CALML3 ABHD14B SETSIP EEF1B2 CSTB CALM3

Column: Table_8.XLSX-Supplementary_Table_S8B-Unnamed_0
Caption: PDIA3, show a significant relationship, according to STRING analysis of the differentially regulated proteins (**Supplementary Tables S8A,B;**)  Click here for additional data file
Genes (10): EEF1B2 CALML3 NQO2 HBB CSTB TXNDC17 CFL1 PGD PDIA3 GLRX

Column: Table_8.XLSX-Supplementary_Table_S8B-Unnamed_1
Caption: PDIA3, show a significant relationship, according to STRING analysis of the differentially regulated proteins (**Supplementary Tables S8A,B;**)  Click here for additional data file
Genes (8): CTSL EIF5A PLIN3 GSN CALML5 TXNDC17 TXNRD1 MTPN

Column: Table_4.XLSX-Supplementary_Table_S4B-Unnamed_0
Caption: was upregulated in T2D tear samples, according to the volcano plot analysis (Figure 3A, **Supplementary Table S4A**)  Click here for additional data file
Genes (40): KRT8 CAPS NAMPT ABHD14B AKR7A2 GRHPR TMSB4X TFF3 ALCAM GSTO1 ADH1C RNPEP GLUL PRR27 VCL GOT1 PPP2R1A GLRX SH3BGRL PPA1 EEF1B2 CTSL HNRNPA2B1 GFPT1 GGCT APOBEC3A AHNAK TPT1 CAST OPRPN IQGAP1 TXNL1 CRYZ CALML5 CST2 TALDO1 NAPRT PDIA3 CRIP1 CALML3

Column: Table_4.XLSX-Supplementary_Table_S4C-Unnamed_0
Caption: was upregulated in T2D tear samples, according to the volcano plot analysis (Figure 3A, **Supplementary Table S4A**)  Click here for additional data file
Genes (22): PDIA3 RAB1A NAMPT TYMP ABHD14B GLUL APOBEC3A SERPINF2 NUTF2 CALML3 PPA1 CAST GLRX LAP3 HBB WARS1 CALR TXNRD1 CTSL NCCRP1 CALML5 PPP2R1A

Column: Table_4.XLSX-Supplementary_Table_S4D-Unnamed_0
Caption: was upregulated in T2D tear samples, according to the volcano plot analysis (Figure 3A, **Supplementary Table S4A**)  Click here for additional data file
Genes (30): GLRX EEF1B2 ABHD14B MTPN S100A13 CFL1 NQO2 GLUL PGD CALML5 CALM3 NCCRP1 PLIN3 TXNDC17 APOBEC3A HBB S100P CTSL GALM SH3BGRL IMPA1 SERPINF2 TXNRD1 PDIA3 CSTB PREP S100A11 NAMPT CALML3 GSN

Column: Table_2.XLSX-Supplementary_Table_S2-Unnamed_2
Caption: levels (Supplementary Table S1), and a total of 682 protein groups were reliably quantified (**Supplementary Table S2**)  Click here for additional data file
Genes (610): SLPI SERPIND1 NCCRP1 PSMB1 ITIH2 CAPG TXNL1 RAD23B OXSR1 RPL4 CDH1 S100A11 FGB PRR4 CORO1A PEBP4 PLA2G2A BBOX1 ADH7 S100A16 NAPA OTUB1 S100P CST1 AHSG S100A12 PYGL CASP7 CTPS1 GC ARPC1A PMM2 NAPRT NT5C CCT2 NPC2 ACO1 PFN1 C4BPA CASP1 HRG CBR3 SPARCL1 KIF21A CFI ALAD ANXA5 EEF2 SULT2B1 CFB XPNPEP1 CAPN1 VIM ORM1 PITPNA SELENBP1 LAP3 PIP KRT16 PPL PRR27 CRYZ UBE2N IQGAP1 RANBP1 S100A4 PGK1 AKR7A2 ADK TXNRD1 CEACAM7 EEF1D SERPINA7 PTMA WARS1 TKFC DBNL GSDMB CEACAM5 UGP2 KPNB1 CST3 RARRES1 STIP1 ABRACL CARHSP1 SCRN1 SERPINA3 ARPC3 CCT7 TUBB8 PRKAR2A NUCB2 USP14 GSTO1 TXN CCT8 HBA1 FKBP1A LCN2 ATP6V1G1 FBP1 S100A6 SPRR1B KRT5 CFHR1 LYZ TPI1 ANXA1 PSMB3 SERPINA6 GMPR2 AHNAK HNRNPL HEXB EFHD2 CCT4 PSMA6 IVL CFL1 HNRNPK CUTA MVP CRK ATIC CALML5 RCN1 GALM CDC42 SERPINB6 APOH GFUS PSAP FOLR1 CAPZA1 KRT10 TIMP1 CALU DDAH2 SCRN2 CST4 PAFAH1B1 ARPC2 CTTN HSPA4 LACRT UFM1 NUCB1 HSPB1 BKGD NSFL1C TGM2 SERPINB5 RBBP9 GSTA2 XDH G6PD AP1B1 CLEC3B CRABP2 TUBA1B HEBP2 APRT GDI1 SCGB2A1 PCBP1 GSTT1 CLU RPL6 ACP1 CHI3L2 TRIM16 YWHAG TTR STK39 APEH PHGDH GOT1 NQO2 CRYAB UAP1 SMS EEF1B2 SH3BGRL TBCA NIT2 ALDH16A1 ARL3 GLO1 GLRX3 CP HBB AK1 GCHFR TACSTD2 ACAT2 PPP2R1A VWA5A ABHD14B CCDC6 PRDX2 S100A9 CBR1 SOD2 NAMPT FLNB ALDH1L1 IMPA1 NAXE ACTG1 SDF4 ARHGDIB OLA1 CLIC1 PNPO DBI PGM3 AMBP PFKL RNH1 ADIRF TP53I3 CST2 SSH3 AGT MB USP5 SFRP1 CRIP1 ANXA3 GOLM1 CAND1 ENSA PDCD6IP PSME1 PTRHD1 PDXK AKR1C2 SMR3B CPPED1 SERPINF2 NIBAN1 FGG TWF1 ADH5 PSMB9 GAPDH TAGLN2 SERPINC1 VCL PDIA3 P4HB IFI30 CNDP2 NQO1 RPS12 PGM2 NAP1L4 PRDX1 RPS16 PSMA5 UBE2V1 APOA2 CLTC MTPN EIF4A1 ELANE ALDH3A1 CMPK1 CTSD UBA1 SERPINB2 SORD PSMA7 ACTN4 MPST CXCL17 C5 EPS8L2 PUDP AKR1C1 PLTP CLIC6 SCIN RBM3 PREP ZG16B APOA1 PGM1 TFF1 YWHAB GBP1 CTSB PPIA PPP2CA KRT7 IDH1 SOD3 SERPINI1 TLN1 MUC5AC IGL SERPINF1 DPP3 PCBD1 HSP90B1 JUP CAP1 RPSA PEA15 GSTP1 DCD CD14 NSF SNX2 YWHAQ MCFD2 RAB11B NDRG2 NHERF1 MYL6 PLS3 PRDX6 VCP ALB CAST TALDO1 CTSS IL1RN PSMC6 PAFAH1B2 SERPINB1 DNAJC3 TPT1 PSMA4 GFPT1 S100A13 GPI TYMP LSP1 CAPZB CA13 TPP1 PYGB WFDC2 PSMB8 MX1 SERPINA1 AKR1D1 UBE2L3 SH3BGRL3 ATP6V1E1 B2M TUBB NACA MUC7 YWHAZ MYH14 VTN SPTAN1 ANP32A GMDS NUTF2 LGALS7 CALR EIF4H AZGP1 PSCA MDH2 ITIH4 PLIN3 RPL7A GSS BANF1 CAPS RPLP2 EIF6 RACK1 OSTF1 RBP1 FDPS ORM2 TPM4 ARPC4 PDCD4 CFH KRT4 SOD1 RAB1A BAG1 LASP1 PSME2 NUCLEOLIN PFN2 RPL15 CCT5 PKM ITPA MDH1 S100A8 ENO1 C6 YWHAE C3 SERPING1 DSG2 TF LPO APOC3 PYCARD EML2 KRT8 HP ALDOA HSPA8 MSLN DMBT1 DSTN NIBAN2 A2M LDHA APOD LCP1 GPX1 PSMD11 ALDH1A3 KNG1 YWHAH LHPP KRT14 ARHGDIA ADH1B PGD FBXO2 CRYM GPX3 PSMA1 WDR1 KRT1 SHMT1 PPA1 PGLYRP2 CAPZA2 MAPK3 RNPEP ATP6V1A TMSB4X GLUL KRT19 LUM ADSS2 ACTR2 ATP6V1B2 PHPT1 SKP1 LCN1 GRN HNRNPD TFF3 TCN1 GDI2 OPRPN LRG1 PSMB4 APOC1 PLG PRDX5 GLOD4 STAT1 PPP1R7 MTHFD1 BPNT1 PDLIM5 HSP90AA1 HSP90AB1 NARS1 ALCAM CAPNS1 GSN HSPA5 GART PSMA2 TXNDC17 JCHAIN GRHPR PTGR1 ASS1 ALDH7A1 CORO1B PSMA3 SCGB1D1 QSOX1 CTSL FGA TSN AHCY F2 BROX CCT6A ARPC1B PTGES3 H4C1 GPD1L PIGR CSTB APEX1 MARCKS TKT GALE LXN QDPR APOA4 NUDT5 MIF TSTD1 PSMD2 AKR1A1 GNPDA1 KYNU TCP1 RNASE4 ALDH1A1 FABP5 NAGK ESD PA2G4 KRT9 PGAM1 PEPD NPEPPS TUBA1C HINT1 PARK7 HOPX MTAP LGALS3BP GLRX CRIP2 COPE CCT3 EEF1G CTSC DDAH1 RPL5 AFM RNASET2 CDC37 LDHB PTPA NANS PLS1 CD59 APOBEC3A MYH9 ACTR3 DSC2 PPIB CALML3 RBP4 A1BG PSMB2 CASP3 LTF ARPC5 RAB7A SFN PRKCSH PRSS8 CHMP4B ADH1C LGALS3 LTA4H MAPK1 ALDH9A1 RHOA C4B GSPT1 HDGF S100A7 PDLIM1 ITIH1 C9 PGLS HNRNPA2B1 ENOPH1 BLVRB NIT1 LMNA CAPN2 SPRR3 ANXA11 COMT TUBA4A VPS4B CSTA PSMB10 GSR ZNF185 PPP1CB HPX AGR2 HSPG2 RAN KRT2 EIF4A2 HTRA1 PEBP1 EZR GGCT NDRG1

Column: Table_1.XLSX-Supplementary_Table_S1-Unnamed_2
Caption: fluid with a FDR at 1% at the protein and peptide spectrum match levels (**Supplementary Table S1**)  Click here for additional data file
Genes (1213): IQGAP1 CYFIP1 LAP3 RPL10A SERPINA1 IDE KRT85 ALDOC PDCD6IP SORD RPL27 CROCC LYPD2 PEA15 PDAP1 CAPG STARD10 MAPK1 PSMD10 KYNU AKR1B1 KLKB1 SERPINB1 STPG2 CRIP2 PHGDH C1R COPS3 FAM114A1 TOM1 NPM1 PPP5C PSMB7 LSM5 PSMD11 IPO5 CCT2 TUBB2A PRR4 TAGLN2 UFC1 CMPK1 RPS24 S100A3 VPS35 STK39 RAD23A ADGRV1 BTD ERICH5 MCTS1 ADK ECHS1 KRT77 CAST POLR2H CHMP1B ANP32A FDPS NARS1 CCT6A FBXO2 STK38 GPD1L CORO1A GPX1 HSPB1 ARPC3 KRT82 ALDH1A1 EIF6 CRISP3 RPS20 DNAJA2 PSMA6 S100A6 ST3GAL1 EEF2 CAT CST1 PKM AP1G1 ATP1A1 LGALSL LGALS8 MUC1 C8A RNH1 FKBP3 NEDD8 RSU1 PSMC4 PEPD SH3GLB2 ETF1 NPEPPS PA2G4 NAGK RPL11 EML2 APOF LRRC47 HYDIN RPS7 SPTBN2 TPP1 NPC2 INPP1 ACAT2 GNPDA1 XPO1 FABP5 SDCBP RAD23B GSPT2 XPNPEP1 RPS18 CLU TPK1 SCRN2 H4C1 PSMC6 PROM1 CST4 MIF CARD9 LDHB BROX C3 HOPX ANP32B CALML5 GDI1 C1QBP COMT GCHFR AFM RABGGTA GOLM1 PSMB8 BANF1 UBA7 DNAJC3 NDRG1 APOE LYPLA1 STXBP5 GALNT6 CAPN1 PSMA3 DCTN1 ENO2 PDIA3 AMBP PYCARD HNRNPH1 HMGB2 PREP ARPC4 LDHA HBB FLNB BPNT1 DDAH1 AK1 EIF3I ISG15 CFB IAH1 ATP6V1H ARPC1B TXNL1 CLIC6 UBA5 AARS1 LXN TPD52L1 UBA3 HNRNPA3 PRDX4 KRTAP3-1 ACTR1A KRT33B TPM3 PTER PSMB4 LSR PCNX2 MAPK3 AHNAK PLPBP ALDH9A1 SPR RUVBL1 CIRBP PLIN3 IPO9 FH PSMB2 PSMC5 PSME1 GSDMB LACRT SPTAN1 NAXE HDDC2 FN3KRP PTPN11 GSDMD ARHGDIB PSME2 IGL CNPY2 RTRAF AHSG ME1 RAB10 DCTN2 LANCL1 SMR3A ALDH1L1 RBM3 IFITM3 RBBP9 CFL1 PCBD1 OXSR1 CTSG CXCL17 ATP6V1B2 AHCY ATG7 GFPT1 NDRG2 ADH1B RPSA MMP16 ATP5F1B DPP7 CHMP4B IMPA1 UBE2N PRSS8 QSOX1 LYPD3 SPRR3 LGALS3 S100P KRT19 SERPINC1 CAPS SEC22B ACLY SDC1 UBE2K SSB TPT1 TGM2 ZNF185 PPP2R1A WFDC2 JUP C6orf58 HSPA1L ASL SELENOP RNPEP PFKM RPL18 GANAB ITIH4 SOD1 TFF1 IFT25 DHRS11 C4B CASP3 SERPINB8 RAB7A COPS2 NAP1L1 AGL S100A4 KRT32 ANXA11 STRAP CES1 APEX1 HECTD4 FMOD PSMC1 PIP MUC4 RACK1 PCBP1 CZIB DENR AP1M2 BKGD CASP14 GSN DDX1 LTA4H MPI TSN RNASE4 PFDN5 DDAH2 SERPINB3 TCN1 EEF1G GIPC2 CCT3 LMNA NIT1 DARS1 SMR3B S100A13 RPS6KA3 KRTAP3-2 BRCC3 SAA4 RPL14 TPI1 UBE2V1 GART MAT2B C4BPA NUDT9 PSMC3 NCCRP1 SGTA FGA KRT33A STX7 SERPINF2 PGK1 GALE NSF DAP PGAM1 PDIA4 PPP1R12A A2M CPPED1 CFI CFD GSR RO60 LCN2 CHI3L2 ALAD COPG2 MYH1 MYO6 STAT1 TXN LMO7 HSPE1 CRYZ RPLP1 LCP1 OGA C1RL CHID1 TIMP1 SDHA NUDT2 SH3PXD2A COPE KRT17 RPS12 POTEJ CCT7 APOC1 TNFSF13 EFHD2 RARS1 PTGR2 FAH RPLP2 ECHDC1 PPP3R1 CLTC TMSB10 CAND1 GRN TKFC ATP6V1A B2M DYNC1H1 MYH2 RPL12 RPS8 C1QC PPP1CB ATRN PGLYRP1 HSP90AB1 LGALS1 FLG SCIN WDR1 GALNT5 EARS2 KRT18 ORM2 CCT8 ATP6V1E1 TXNDC12 ORM1 MAPK1IP1L CTSH TSPAN1 APEH DERA PFDN2 FAM161A SCGB2A2 SKP1 HSPA5 NANS NUCLEOLIN TPM4 MAPRE1 ATP6V1F GSPT1 COPB1 PPL SDC4 ACP1 HPRT1 EPB41L1 SH3GL1 NAE1 FCGBP PRDX1 NXN ANXA4 PTMA VTA1 APOBEC3A ITIH1 HSPG2 HP ETFB PPIL3 PSMA5 PSMD3 RPS16 CARHSP1 RAN CST5 RBP4 CALR NAP1L4 APOA1 PGM2 TARS1 SEPTIN7 HNRNPK SPINT1 ERO1A DDB1 FOLR1 LPO ARPC1A PSMB1 TBCA ARHGAP1 RTCB TMSB4X EPPK1 LGALS3BP PLA2G2A NIT2 PSMD7 TRIM25 ACTB PSCA BBOX1 CNN2 PGLS YARS1 HBD HNRNPF CHMP5 UGP2 LUM AP1B1 APOH PIGR NT5DC1 LRG1 C1QB RPS15 KPNB1 APOB CD14 TSNAX KRT75 CRYAB EIF2S1 IDH1 EPRS1 F2 RPL21 VPS4B PSMB10 RPL30 MUC16 NIBAN1 NACA TPD52L2 SLC7A11 PDCD10 SLC34A2 NSFL1C TRIM29 CTSZ AP2A2 SLPI PDCD5 MUC5AC NHERF1 TKT BAG1 CFHR1 PLG HNRNPA2B1 KRT16 XDH UBA1 CA13 SYNCRIP DGKA S100A11 SNX6 ERAP1 APOC3 SH2D4A C1S CORO1B SND1 GLUL HNRNPD OLA1 C4A EIF4G1 PSMD12 CYCS AKR1C1 UTS2 ATOX1 ACTBL2 ADH7 CASP1 GAS2L3 AHCYL2 TXNDC17 EIF4A1 EIF4B AKR1C3 ARL3 APCS VASP PFN1 PEBP1 SNX3 PSMB6 PDIA6 NAMPT RPL13 CA2 LYPLA2 TRIP10 CRNN GDI2 CAPNS1 TES CBR1 PSAP ATP6V1G1 PTRHD1 SRSF2 TUBA4A PRDX2 MX1 FBLN1 ACTN4 SHPK TMOD3 PDCD4 ACTA1 CRKL SELENBP1 HSP90AA1 CAPZA1 UBE2V2 IFI30 MPO SERPING1 LYPLAL1 MYH9 FGG RPS14 HLA-C TRIM16 PLS3 BDH2 CRYL1 CCT4 NUCB1 FDCSP SERPINI1 ALB CTSL TUBA1C DSG2 COPZ1 TPMT KRT8 ASAH1 NPLOC4 BLVRA NQO1 MYH14 FTO CD59 S100A9 EIF4A2 GLO1 GORASP2 WARS1 PAFAH1B1 ATIC HRG PSMA4 CKB ASS1 GSTZ1 HSP90B1 HTRA1 PPIB KRT7 DCPH1 ACO2 TF PDLIM5 EIF5 CTPS1 DBI TCP1 PPP2CA CDC37 COASY ARG1 LOC102724971 MDH2 VWA5A UBLCP1 IL18 PITPNB SCGB2A1 OSTF1 CSTB AQP5 RPL4 PSAPL1 WBP2 JMJD7 CEACAM7 REXO2 PNPLA8 MSN RPL7A AKR1D1 PAFAH1B2 RARRES1 SNX2 LSM2 S100A10 MSLN EEF1B2 IFI35 DCXR MPST AAMDC ARRB1 CSRP1 CANT1 PGM1 PFKP CDC5L PARK7 ANPEP PLTP PGD PSAT1 CALML3 H1-5 CDC42 ADSS2 ATP5F1A LASP1 MARCKS DCUN1D1 AKAP9 MYH4 KIF5B IST1 NUCB2 NT5C2 XRCC5 HPX PON1 GRHPR RPS28 SUGT1 CCDC6 DMBT1 CYP7A1 VPS25 CLIC2 SULT2B1 PPA1 ADH5 SCRN1 PNPO CLEC3B COTL1 SLC12A2 PGLYRP2 CFH PTPA KRTAP3-3 SHTN1 SERPINB5 HGD CD9 PEBP4 RAB14 GAN ARPC2 PLOD1 CTSD MALT1 CNBP RAB11A TWF1 RPS9 CA8 ITIH3 TFF3 CSE1L PRTN3 CD44 AZGP1 RAB25 AKR7A2 FGB USP5 CACYBP TAX1BP3 AKR1C2 HNRNPDL APOL1 PTBP1 VPS26A DSP ENO1 KRT4 PTGDS F5 CORO1C MELTF HEXA GSTA2 SPRR1B HDAC6 C7 ADPRS RPS21 ZIM3 TTLL12 ALDH16A1 RAB1A VIM APOA4 GALT PCMT1 CYP2J2 BAX PSMF1 C6 CD55 UFM1 TUBB6 UBE2L6 ENOPH1 P4HB XRCC6 SMS ELOC NIBAN2 DCTPP1 TACSTD2 C5 PPP6C PEX19 CD177 TP53I3 PAFAH1B3 HEBP2 MYL6 SNX12 STK24 CTSC GPX3 ALDOA PFKL EFEMP1 KRT9 BCAS1 APOD PCBP2 S100A8 TIMP2 PSMA2 TXNRD1 CTNND1 CORO7 ACTR1B EZR IVL HSPA8 ISYNA1 ANXA5 LSP1 CAMK1D RHOC CCT5 COPB2 RPL3 PSMB9 FBP2 SH3BGRL3 RPA2 KRT83 ABHD14B ELANE RNASET2 ZNF415 YWHAB TYMP MAT2A RPS6 ABRACL NME1 PLS1 S100A16 CAPN2 ACO1 NUTF2 NAPA OTUB1 RPL28 SKIC8 DPP4 CPN2 ARPC5L CCT6B KRT10 BLMH BZW1 NUBP2 HPR PTPN6 FKBP1A KNG1 MOCS3 PTGES3 PRDX6 FKBP4 TUBA1B RPL15 PSMD4 ARPC5 PSMD6 VBP1 CHL1 PYGB SHMT1 ACTG1 GSKIP PMM2 FANCD2 HSPD1 GMDS SFN KRT31 SCGB1D1 ARF4 ANXA3 CTSB DSTN FASN ALDH3A1 A1BG AIMP1 MB GBP1 VAPB YWHAG GLOD4 CRK DPP3 SCEL YWHAQ KRT14 SFRP1 SOD3 PLEC RPL23A VCL PHPT1 UBA6 LGMN SEC31A GFUS TSTD1 SRSF3 SPARCL1 SERPINB6 ALDH7A1 CBR3 C8G ANXA1 PBDC1 ZG16B PRXL2B ACTN1 PTMS SERPINF1 MTHFD1 YWHAE KRT5 VAV1 GMPPB PTGR1 PRR27 RPS3 TPPP3 PAM NPEPL1 ARF5 PRKCSH NT5C DNPH1 C8B SH3BGRL SERPINA6 GPI ESD CD5L PUDP CTTN PYGL CRABP2 CD99 APOA2 NIF3L1 TPPP HSPA4 CSTA C2 CAPZB DSC2 TOLLIP RHOA ADIRF PI3 ACSS2 RRBP1 MUC7 STIP1 ATP6V1C1 UBE2M F12 PRDX5 HNRNPM CARS1 DLC1 HADH PDXK RAB11B MTPN VTN GSTO1 BID ACTR3 GALM HSPA9 ARCN1 KIF13B GC GBE1 RPE RPL6 KRTAP10-9 PSMD5 HDHD2 GMPR2 PSMD2 FNTA MUCL1 GGCT OPRPN DDI2 EPS8L2 NUDT5 EVPL ACTR2 CRIP1 SLK SERPIND1 CST3 FIS1 APRT DCD CS C1orf116 ENSA AGR2 EIF3B IGLL1 PPP1R7 ITIH2 SLC16A6 TUBB8 DBNL DNPEP MDH1 HARS1 PPA2 EML4 DAG1 PFN2 VAMP8 TWF2 S100A12 TPD52 GUK1 DCPS HDGF NAPRT ARHGDIA FUCA1 YWHAZ GSTP1 SUCLG1 GSS CRYM HBA1 CALU GOT2 UBE2L3 PITPNA EIF3F PRKAR2A EIF4H UAP1 PSMA7 LYZ MMP8 IGFALS NOL3 ELOB KRT2 GLRX KARS1 USP14 SERPINA7 ACY1 LRRFIP1 GLTP HEXB PGM3 CEACAM5 RPIA SERPINB2 CNDP2 RPS25 MNDA KIF21A GLRX3 PDCD6 UCHL3 OSBP VCP AZU1 BOLA2 PAICS SRP14 S100A14 JCHAIN HINT1 LPP TXNDC5 TJP2 SEC13 CLIC1 CTSS C9 DIAPH1 CAB39 TUBB PSMA1 PSMB3 SPRR1A GBP2 DPYD CREG1 ALCAM SDF4 EEF1D UBXN1 LGALS7 CAPNS2 RPS2 EPHX2 FBP1 PSMD13 CST2 MTAP ADH1C TLN1 CLIC3 LCN1 LTF CUTA MCFD2 COPA PDLIM1 AKR1A1 PSMC2 PNP SOD2 GMPPA G6PD CP IL1RN MRI1 EIF3G HLA-B CTNNA1 YWHAH GSTT1 ERP29 FN1 RAB1B MYDGF MACROH2A1 GYG1 HNRNPL RPL18A CDH1 IL19 BEND5 PODXL PSMD1 PRDX3 LHPP STOM RPS19 PPIA MMP9 NQO2 RPL5 CAPZA2 RANBP1 SERPINA3 CEACAM1 TTR CASP7 COPG1 S100A7 TALDO1 ITPA QDPR BLVRB RCN1 MMP7 PHYHD1 ALDH1A3 KRT1 SSH3 PSMD14 FHAD1 TTC38 MVP RPL7 NAXD RPS3A UROD AGT GOT1 RPL29 PFDN6 CYRIB CAP1 GAPDH RBP1
